Paper: PMC11791296
Source: Rummagene, which extracts columns of genes from supplementary tables. Genes are given as human symbols even where the study used another organism, and not in the table's order.

Column: mmc1.docx-1-Target_protein
Genes (13): F10, F11, PROC, SELP, SRC, F3, F9, KDR, PLAT, F7, PLG, PTGS2, F2
